Paper: PMC8577129
Source: Rummagene, which extracts columns of genes from supplementary tables. Genes are given as human symbols even where the study used another organism, and not in the table's order.

Column: mmc2.xlsx-dysfunction_TFs-Table_S2_Curated_TFs_related_to_T_cell_dysfunction
Caption: the reason that we could curate TFs regulating T cell dysfunction from the literature (**Table S2**)  Table S2. Curated TFs related to T cell dysfunction
Genes (57): GABPA, FOXN2, E2F3, ZNF76, PBX3, FOXJ3, MAF, THRA, ATF1, FOXO3, ID2, EOMES, FLI1, BATF, ELF1, PRDM1, BHLHE40, RUNX1, FOXO1, MAX, PBX4, FOXJ2, NR4A1, NFAT5, NFATC3, CREB1, HIF1A, CTCF, ZNF143, TOX, FOXP1, VHL, CREM, NAIF1, IKZF2, ETV1, NR4A2, FOXD2, MAFG, STAT2, TBX21, NFATC2, IRF4, ETS1, ELK1, RUNX2, MAFK, PBX2, FOXK1, BHLHE41, IRF1, NFATC1, GATA3, PRDM11, FOXK2, RUNX3, E2F2
